Paper: PMC7612166
Gene lists read by software from the paper's tables and supplementary files (Rummagene). Names were converted to human gene symbols, whatever the organism studied; row order is not kept.

Column: v1.xml-Table_1-Locus
Genes (9): ATP13A2, DNAJC6, FBXO7, PARK7, PINK1, PLA2G6, PRKN, SYNJ1, VPS13C

Column: v1.xml-Table_1-Gene
Genes (9): ATP13A2, DNAJC6, FBXO7, PARK7, PLA2G6, POLG, SPG11, SYNJ1, VPS13C
